Source: Rummagene, which extracts columns of genes from supplementary tables. Genes are given as human symbols even where the study used another organism, and not in the table's order.

Genes (218): ABCC1, ABCG2, ACHE, ADAM17, ADIPOQ, ADRA1A, ADRA1B, ADRA1D, ADRA2A, ADRA2C, ADRB1, ADRB2, AHR, AKT1, ALB, ALOX5, ANXA5, APOB, AR, ATM, BAX, BCHE, BCL2, BCL2L1, BIRC5, BMP2, BTK, CA2, CACNA1S, CARD14, CASP3, CASP8, CASP9, CAT, CAV1, CCL2, CCL4, CCND1, CD14, CD163, CD40LG, CDK2, CDK4, CDKN1A, CFB, CFLAR, CHEK1, CHEK2, CHRM1, CHRM2, CHRM3, CHRM4, CHRM5, CHUK, COL1A1, COL3A1, CREB1, CRH, CRP, CSNK2B, CXCL10, CXCL12, CXCL8, CYP19A1, CYP1A2, CYP1B1, CYP3A4, DPP4, DRD1, DRD2, DRD5, DUOX2, EGF, EGFR, EPHB4, ERBB2, ERBB3, ESR1, ESR2, F2, F2R, F3, FN1, FOS, GBA1, GJA1, GJB1, GNRH1, GNRHR, GSTM1, GSTP1, HIF1A, HMOX1, HSP90AA1, HSPB1, HTR1B, HTR2A, HTR2C, HTR3A, ICAM1, IFNG, IGF2, IGFBP3, IKBKB, IKBKG, IL10, IL1A, IL1B, IL1R1, IL2, IL4, IL6, INSR, IRAK1, IRF1, ITGAL, JUN, KCNH2, KCNMA1, KDR, LCK, LCN2, LTA, MAOA, MAP3K14, MAP3K7, MAPK1, MAPK14, MAPK3, MAPK8, MAPKAPK2, MDM2, MET, MGAM, MIF, MMP1, MMP13, MMP3, MMP9, MPO, MT-ND6, MYC, MYD88, NCF1, NFE2L2, NFKB1, NFKB2, NFKBIA, NOS2, NOS3, NR1H2, NR1I2, NR3C1, NR3C2, ODC1, OPRD1, OPRM1, PARP1, PCNA, PGR, PLA2G4A, PLAT, PLAU, PON1, POR, PPARA, PPARG, PRKCD, PRKCQ, PTEN, PTGS1, PTGS2, RAF1, RB1, RELA, RELB, RIPK1, SCN5A, SELE, SELP, SERPINE1, SIRT1, SLC6A2, SLC6A3, SLC6A4, SOD1, SPP1, SRC, STAT1, STAT3, SYK, TGFB1, TGFBR1, TGFBR2, THBD, THRB, TIMP1, TNF, TNFAIP3, TNFRSF1A, TNFSF13B, TOP1, TOP2A, TP53, TRAF2, TRAF6, TREM1, TTR, TYMS, TYR, UBE2I, UGT1A1, VCAM1, VCP, VEGFA, XDH, XIAP, ZAP70
Column: mmc2.xlsx-219_common_targets-MMP2

Paper: PMC11239594
